Paper: PMC5527466
Source: Rummagene, which extracts columns of genes from supplementary tables. Genes are given as human symbols even where the study used another organism, and not in the table's order.

Column: MOL2-11-534-s002.xlsx-Custom_primers-Gene_symbol
Caption: siRNA controls NT#1 (D‐001210‐01) or NTp2 (D‐001206‐14), or individual siGENOME siRNAs listed in Table **S1**  Table S1. Knockdown‐phenotype analysis of individual siRNAs targeting 14 candidate p53 pathway inhibitors in A549/PG13Luc cells  Click here for additional data file
Genes (10): SNRPD3, TSHZ3, CWC22, RYR2, PSMA2, COX16, SF3B6, SF3A3, SOS1, SF3B1

Column: MOL2-11-534-s002.xlsx-Quantitect-Gene_symbol
Genes (5): HNRNPL, GAPDH, ZNF226, XAB2, IL17A

Column: MOL2-11-534.nxml--Gene_symbol
Caption: genes with siRNA pools resulted in an at least twofold p53 activity induction (Fig. **1**)  Molecular targets for p53 activation identified by siRNA library screening on A549 NSCLC cellsCWC22IL17AADAM29XAB2SF3B6TSHZ3SF3A3SF3B1APBA3RYR2DVL2LILRA1SNRPD3NOP56OR7A5SAP18ZNF592COX16C1orf158SPA17ZNF226FLNBPLVAPCCDC116FLYWCH2GRHL3SOS1PSMA2FAM27LWDR3HNRNPLPUS7
Genes (31): ADAM29, SAP18, GRHL3, COX16, TSHZ3, XAB2, RYR2, APBA3, SF3B6, HNRNPL, SF3A3, ZNF226, ZNF592, PSMA2, WDR3, SOS1, FLYWCH2, CCDC116, SF3B1, CWC22, IL17A, SNRPD3, CFAP107, OR7A5, LILRA1, NOP56, FLNB, DVL2, PLVAP, SPA17, PUS7

Column: MOL2-11-534-s005.xlsx-deconvolution-Gene_symbol
Caption: at least two individual siRNAs in all replicate screens performed (Fig. 1D and Table **S4**)  Table S4. Results of deconvolution confirmation screens. The table lists the fold induction in luciferase expression measured in A549/PG13Luc cells upon transfection with four distinct siRNAs for each candidate target gene (2‐4 independent experiments per gene)  Click here for additional data file
Genes (53): TSHZ3, AQP12B, DVL2, CWC22, RTL10, MBL2, PXYLP1, SDC2, MPST, MAGEC1, PSMA2, DIAPH2, ZNF592, UBD, PLVAP, SF3A3, GPER1, GRHL3, LILRA1, SAP18, FLNB, COX16, TBL3, OR7A5, MECP2, POMT2, ZG16B, CCDC116, CHMP6, ELP4, PRC1, SEC23B, ADAM29, MICAL3, SNRPD3, SF3B6, IL17A, SPA17, PUS7, ZNF226, APBA3, ZNF831, PRKAB2, CFAP107, SF3B1, RYR2, XAB2, AGRP, WDR3, FLYWCH2, NOP56, HNRNPL, SOS1

Column: MOL2-11-534-s006.xlsx-Spliceosome-Gene_Symbol
Caption: (i.e., 97%) defined as canonical spliceosome pathway members in the KEGG pathway database (Table **S5**)  Table S5. p53 activity screen results (average robust Z‐scores) for canonical spliceosome pathway member proteins, with subgroup designation as defined in the KEGG pathway database, and splice factors with a previously reported role in mitosis  Click here for additional data file
Genes (351): GEMIN8, YBX3, MFAP1, DDX39B, PRPF40A, SREK1, INTS3, SNIP1, SMU1, SF3A1, LSM6, MBNL1, HNRNPL, MSL2, FUBP1, KHDRBS3, NOVA1, HNRNPK, SRSF4, FRG1, CIRBP, HSPA1B, DDX46, ESS2, SNU13, CTNNBL1, SNRNP48, PPIE, SUGP1, GPKOW, CWC27, EWSR1, INTS2, GEMIN5, RBMX2, DDX3Y, DDX5, FAM32A, LSM8, RBM4B, RNF113A, DDX43, CWC22, SRSF3, ALYREF, INTS10, SYF2, DDX50, MBNL2, THOC3, GEMIN4, RNPC3, MBNL3, U2AF1, SF3B6, PRPF38B, PHF5A, WBP11, SF3B3, TFIP11, RBMXL3, PPIH, PPIL2, LSM4, NOSIP, YBX1, THOC2, NCBP1, DHX8, HNRNPM, INTS12, THOC7, RBMX, ZMAT5, KHDRBS1, RBM14, PCBP3, DHX35, U2SURP, CELF3, DDX18, DDX41, PABPC1, SCAF8, RBM27, ILF3, HNRNPR, HNRNPH2, RBFOX3, GPATCH1, DHX38, HNRNPH3, PCBP4, CBX3, INTS7, CWC15, KIN, PQBP1, SNRPA, HSPA6, PRPF38A, RBM5, ELAVL3, FUBP3, NOVA2, HNRNPA1L2, SNW1, SF3A3, SF3B2, PPIG, THOC6, SRSF6, RBM22, CHERP, DPF2, TIA1, INTS5, HSPA1A, HNRNPDL, CLK3, WDR77, CELF1, ISY1, MATR3, SNRNP200, INTS8, PTBP1, HNRNPU, SUGP2, EFTUD2, PTBP3, USP39, SNRPB2, AQR, SNRPG, CD2BP2, TCERG1, DDX39A, AKAP17A, PLRG1, SRSF1, WDR83, SRPK1, GEMIN6, LSM5, PPIL1, PRPF19, HNRNPF, SF3B1, CLK2, SRSF10, RBM26, PABPC5, INTS1, PCBP2, EIF4A3, TRA2B, HNRNPA3, PRPF18, DQX1, SNRPC, PRPF39, SRSF2, SRSF8, PUF60, SNUPN, SNRPD3, DNAJC6, CLK1, RBM7, DDX17, PABPC4L, SNRPD1, SLU7, HNRNPAB, SNRPA1, CELF2, THOC1, RBM15, PABPC4, IK, HNRNPLL, AAR2, SNRPE, ELAVL4, SNRPB, MTREX, ZMAT2, ADAR, RBM39, RBMXL2, PPIL3, PRPF8, IGF2BP1, PPP1R8, ZC3H18, KHDRBS2, ZCRB1, CDK11A, DDX1, DNAJC8, DNAJC13, LSM2, PPWD1, SMNDC1, HNRNPA1, SNRNP35, HNRNPD, THOC5, DHX15, CDC5L, LSM7, HTATSF1, UBL5, PPP1CA, PCBP1, PNN, SERBP1, HSPB1, SRRM1, PRPF40B, CLK4, RBM25, ZFR, RBFOX1, SNRNP27, MAGOHB, RBMXL1, ISY1-RAB43, NSRP1, DHX16, FAM50A, DDX23, ZCCHC8, PRPF31, SMN2, ZNF326, HSPA8, SF1, ELAVL1, INTS6, FRA10AC1, PNISR, PABPC1L, SRPK2, XAB2, PRPF3, SRSF7, BUD31, PRCC, PPIL4, ACIN1, SYNCRIP, INTS11, FUS, DDX3X, RBM10, PPP1CC, PABPC3, SNRNP40, DDX27, BCAS2, U2AF2, SF3B4, RBM4, YJU2B, SFPQ, DDX20, BUD13, ADARB1, GEMIN7, SMN1, STRBP, WBP4, ILF2, SCAF4, LSM3, ESRP1, SNRPF, SRRM2, HNRNPA0, XRCC6, TXNL4A, ZNF830, SF3A2, ADARB2, HNRNPA2B1, RALY, RBFOX2, DHX9, PRPF4, TIAL1, PABPC1L2A, FAM50B, DDX42, SRSF9, COIL, BUB3, CRNKL1, CELF6, PRMT5, CELF4, PABPC1L2B, TOE1, RBM8A, INTS4, SF3B5, SNRNP70, ARGLU1, SRSF5, NCBP2, NRIP2, CLASRP, DHX30, PRP4K, KHSRP, THRAP3, INTS6L, RBM15B, SNRNP25, GEMIN2, CELF5, PTBP2, SNRPD2, TRA2A, MAGOH, BCLAF1, RBM3, PPP1CB, ELAVL2, ESRP2, SART1, MSL1, CDC40, HSPA1L, LUC7L2, TET1, QKI, CCDC12, NONO, CDK11B, PAXBP1, INTS9, SRSF11, HNRNPH1, HSPA2, PRPF6, STRAP, HNRNPC, IGF2BP3, RBM17

Column: MOL2-11-534-s006.xlsx-Mitosis_Associated-Gene_Symbol
Genes (32): CTNNBL1, XAB2, CWC15, CDC40, SNRPF, SMU1, PLRG1, SNRPD3, SF3B1, SNRNP200, BUD31, IK, SART3, EFTUD2, BCAS2, DHX8, SNW1, SNRPG, MFAP1, CWC22, HSPA8, SNU13, SRSF1, SART1, CDC5L, PRPF6, SLU7, SF3A1, ISY1, DDX41, PRPF8, PRPF19
